Paper: PMC11883028
Source: Rummagene, which extracts columns of genes from supplementary tables. Genes are given as human symbols even where the study used another organism, and not in the table's order.

Column: 41598_2025_Article_92758.nxml-Table_2-Unnamed_0
Genes (13): AP1M1, AP1S2, CASP2, CDK5, CLIP3, KIF13A, RAB29, RAB9A, RAB9B, SORT1, TUBA4A, TUBA4B, VTI1A

Column: 41598_2025_92758_MOESM1_ESM.docx-0-Gene_ID
Genes (181): ACTA1, ACTA2, ACTB, ACTC1, ACTG1, ACTG2, AKT1S1, AP1M1, AP1S2, ARF1, ARFGAP1, ATP2C1, BLZF1, CASP2, CASP3, CASP7, CASP8, CDK5, CDK5R1, CDK5R2, CLIP3, CLTC, COG3, COG5, COPG2, CUX1, DEPTOR, DIPK2A, DPP4, EXOC4, FLNB, GABARAPL2, GCC1, GCC2, GOLGA1, GOLGA2, GOLGA3, GOLGA4, GOLGA5, GOLGB1, GOLIM4, GOLM1, GOLPH3, GORAB, GORASP1, GORASP2, IDE, IFT22, KIF13A, KLHL12, LMAN2L, MLST8, MTOR, MYO18A, PPP2CA, PRKD1, PRMT5, PSKH1, PTEN, RAB10, RAB11A, RAB11B, RAB11FIP1, RAB11FIP2, RAB11FIP3, RAB11FIP4, RAB11FIP5, RAB12, RAB13, RAB14, RAB15, RAB17, RAB18, RAB19, RAB1A, RAB1B, RAB20, RAB21, RAB22A, RAB23, RAB24, RAB25, RAB26, RAB27A, RAB27B, RAB28, RAB29, RAB2A, RAB2B, RAB30, RAB31, RAB32, RAB33A, RAB33B, RAB34, RAB35, RAB36, RAB37, RAB38, RAB39A, RAB39B, RAB3A, RAB3B, RAB3C, RAB3D, RAB3GAP1, RAB3GAP2, RAB3IL1, RAB3IP, RAB40A, RAB40AL, RAB40B, RAB40C, RAB41, RAB42, RAB43, RAB44, RAB4A, RAB4B, RAB5A, RAB5B, RAB5C, RAB6B, RAB6C, RAB7A, RAB8A, RAB8B, RAB9A, RAB9B, RABAC1, RABEP1, RABEP2, RABEPK, RABGAP1, RABGAP1L, RABGEF1, RABGGTA, RABGGTB, RABIF, RABL2A, RABL2B, RABL3, RABL6, RNF121, RPTOR, SCAMP3, SEC22A, SEC22C, SEC23A, SEC31A, SORT1, STMN1, STMN2, STMN3, STMN4, STMND1, STX10, STX16, STX5, STX6, TBCE, TMBIM4, TMED10, TMF1, TRAPPC2, TRAPPC3, TRAPPC4, TRIP11, TUBA1A, TUBA1B, TUBA1C, TUBA3C, TUBA3D, TUBA3E, TUBA4A, TUBA8, USO1, VAMP4, VAPB, VPS41, VTI1A

Column: 41598_2025_92758_MOESM1_ESM.docx-0-Gene_Name
Genes (182): ACTA1, ACTA2, ACTB, ACTC1, ACTG1, ACTG2, AKT1S1, AP1M1, AP1S2, ARF1, ARFGAP1, ATP2C1, BLZF1, CASP2, CASP3, CASP7, CASP8, CDK5, CDK5R1, CDK5R2, CLIP3, CLTC, COG3, COG5, COPG2, CUX1, DEPTOR, DIPK2A, DPP4, EXOC4, FLNB, GABARAPL2, GCC1, GCC2, GOLGA1, GOLGA2, GOLGA3, GOLGA4, GOLGA5, GOLGB1, GOLIM4, GOLM1, GOLPH3, GORAB, GORASP1, GORASP2, IDE, IFT22, KIF13A, KLHL12, LMAN2L, MLST8, MTOR, MYO18A, PPP2CA, PRKD1, PRMT5, PSKH1, PTEN, RAB10, RAB11A, RAB11B, RAB11FIP1, RAB11FIP2, RAB11FIP3, RAB11FIP4, RAB11FIP5, RAB12, RAB13, RAB14, RAB15, RAB17, RAB18, RAB19, RAB1A, RAB1B, RAB20, RAB21, RAB22A, RAB23, RAB24, RAB25, RAB26, RAB27A, RAB27B, RAB28, RAB29, RAB2A, RAB2B, RAB30, RAB31, RAB32, RAB33A, RAB33B, RAB34, RAB35, RAB36, RAB37, RAB38, RAB39A, RAB39B, RAB3A, RAB3B, RAB3C, RAB3D, RAB3GAP1, RAB3GAP2, RAB3IL1, RAB3IP, RAB40A, RAB40AL, RAB40B, RAB40C, RAB41, RAB42, RAB43, RAB44, RAB4A, RAB4B, RAB5A, RAB5B, RAB5C, RAB6A, RAB6B, RAB6C, RAB7A, RAB8A, RAB8B, RAB9A, RAB9B, RABAC1, RABEP1, RABEP2, RABEPK, RABGAP1, RABGAP1L, RABGEF1, RABGGTA, RABGGTB, RABIF, RABL2A, RABL2B, RABL3, RABL6, RNF121, RPTOR, SCAMP3, SEC22A, SEC22C, SEC23A, SEC31A, SORT1, STMN1, STMN2, STMN3, STMN4, STMND1, STX10, STX16, STX5, STX6, TBCE, TMBIM4, TMED10, TMF1, TRAPPC2, TRAPPC3, TRAPPC4, TRIP11, TUBA1A, TUBA1B, TUBA1C, TUBA3C, TUBA3D, TUBA3E, TUBA4A, TUBA8, USO1, VAMP4, VAPB, VPS41, VTI1A
